Paper: PMC8633313 (part 1 of 2)
Source: Rummagene, which extracts columns of genes from supplementary tables. Genes are given as human symbols even where the study used another organism, and not in the table's order.

Column: DataSheet1.xlsx-Table_S2-Table_S2_The_reference_matrix_GES25
Caption: Click here for additional data file
Genes (381): PLD3, ITM2A, DNTT, TRH, ADGRG6, MGST1, PSAP, CLEC4C, RUNX3, PRDX4, VCAN, STK17A, SMAD1, CD69, APLP2, TOP2A, POU2AF1, TOP2B, RNF213, CD34, HBA2, RAB32, MPO, AKAP19, NREP, LCK, H2BC21, MYB, KIT, CYTL1, FUT4, MARCKS, SPTA1, CTSW, SDC1, HBE1, RGCC, ELL2, PF4, CEP70, PRTN3, FCRL5, DERL3, FCN1, HLA-DRB1, SYNE2, LGALS1, CLEC11A, TNFRSF17, SOCS2, HSPA5, SWAP70, SH2D1A, THBS1, SPINK2, XIRP2, HGF, CD74, FCRLA, FADS2, DEFB1, CD8A, GATA2, S100A12, DBI, HBM, CCDC50, SAT1, FGL2, MME, TSPYL2, CCR7, TBC1D4, H2AZ1, GYPB, ELANE, HLA-DQB1, TNFSF13B, HMBS, CYP7B1, ALAS2, TCL1A, MYBL1, TGFBR3, CPXM1, RUNX2, LYST, PRAME, NET1, BCL11A, H4C3, CTSS, CD82, CPA3, PLBD1, TNFRSF13B, VPREB1, PRKAR2B, CDCA7, GIMAP5, RGS2, CD14, RAB44, NASP, CCDC88A, FCRL1, MYO5C, NIBAN3, RUNX1T1, ATP5MG, CNRIP1, PCLAF, CXCL8, BLK, KDM5B, BHLHE41, DDX24, IGLL5, CD79B, SLC44A1, EREG, GZMK, MEF2C, ANXA1, IL13RA1, TAL1, PDZD8, CDCA7L, FPR1, BANK1, NUSAP1, SOX4, IGLL1, OPTN, PRF1, HBB, SCHIP1, P2RX5, MMRN1, BCL11B, NRIP1, RAG1, MPIG6B, TSC22D1, FGFBP2, JCHAIN, XK, CTSD, TNFAIP3, SSBP2, CYBB, AKR1C3, IGSF6, SEC61B, GZMH, CLC, CALR, AREG, DUSP2, CST3, CD37, CDK6, MS4A7, GLCCI1, TNFAIP2, LILRA4, TRAT1, CD3G, SERPINA1, CSTA, KBTBD11, CAVIN1, TCF7, CST7, SRGN, MED12L, CD68, KLRK1, CD22, PRSS57, ANXA5, GP1BB, PYHIN1, FCER1G, TUBA1B, PRDX2, CD24, TFRC, LST1, CD79A, ABCC4, HMGB2, ZFR, RCAN3, UGCG, ETS1, ITGA2B, MS4A10, AVP, EBPL, CD28, PKIB, CPVL, FABP5, SAMD3, TM7SF3, CUX2, GPX1, TCF4, AZU1, CAT, SPIB, NUCKS1, TYROBP, S100A8, TPM1, RHEX, ANXA2, LYZ, MKI67, SRP14, TFPI, RNASE3, LTB, GRN, GUCY1A1, HOPX, EBF1, ANGPT1, SYNE1, KLRD1, JAML, ANK1, PDLIM1, GATA1, DSTN, HLA-DRA, CADPS2, TLR10, NCF2, HLA-DRB5, GIMAP7, SLC40A1, CLEC12A, GYPE, MECOM, MSI2, HMGB1, HMGN2, ADA2, HLA-DPA1, MPEG1, SEC11C, MAFB, TRIB2, SERPINF1, BAALC, MAP7, TFDP2, AKAP12, IGF1, LRRK2, C1QTNF4, LEF1, STMN1, CCL5, RGS1, ST18, SLAMF7, TLR4, LGALS3, RUBCNL, MNDA, PTPRS, IL7R, THSD7A, TPX2, CAMK4, SERPINB10, RNF125, ARMH1, STON2, TXNDC5, H2AX, RETN, COTL1, DNAJB9, DDAH2, MAN1A1, EZR, CD2, BCAT1, SUCNR1, S100B, TLCD4, HLF, AIF1, SERPINB8, MRPL33, MAPKAPK2, GZMA, HEMGN, LIMS1, HLA-DQA1, MZB1, ERG, PAX5, EGFL7, PIK3R1, S100A9, SKA3, RNASE2, LBH, SAMHD1, CA1, MS4A6A, ALDH1A1, GZMB, NKG7, FLT3, CD3E, PLEKHA5, MS4A3, CA2, ITGAX, KLRB1, BIRC3, IFI30, DMXL2, BLNK, GYPA, CD163, SMIM24, ITGB3, POU4F1, SBDS, AHSP, MRC1, IRF8, SPTB, GBP4, C12orf75, TRABD2A, IRF4, PLEK, EMB, KLRF1, KCTD12, RHAG, HBD, MS4A1, RALGPS2, SLC4A1, TENT5C, HBA1, CD200, PROM1, CADM1, MAL, CPNE5, ARL4C, CMC1, GNLY, CFD, HLA-DPB1, SCPEP1, IRF7, NPR3, FCER1A, EPB42, NUCB2, APP, CTSG, IL32, ADD2, H1-0, SLFN5, CAV1, CTSH, IFITM1, SPOCK2

Column: DataSheet1.xlsx-Table_S3-Table_S3_The_reference_matrix_GES50
Caption: Click here for additional data file
Genes (694): APOC1, ANKRD28, CYP7B1, ITGA2B, RAG1, PRDX4, SLPI, NRIP1, RAD51AP1, FCRL1, FCRL3, CTSW, CCR7, SLC44A1, AFF3, USP1, SELENBP1, TGFBR3, IMPDH2, PSTPIP2, KLRD1, DEFB1, BLNK, MKI67, IL2RA, ARL4A, SOCS2, SRGN, CD74, CTSB, UROD, GYPE, CENPF, S100A6, NET1, NPR3, PRLR, EPB42, RUNX1T1, SPCS2, LYL1, CD86, IL5RA, KLRK1, MYB, RHAG, POU4F1, GUCY1B1, IGSF6, ADD2, PCDH9, MEGF9, RBL2, BHLHE41, GIMAP4, ARHGAP6, BCL11B, APOC2, MDK, TNFAIP2, SAMD3, SERPINF1, MPO, CALR, GZMA, FIGN, DYNLT5, IGF1, MGST1, GATA2, HBE1, GBP4, CD3D, CD34, SLAMF7, MZT1, HLA-DQA1, MTMR11, IRS2, CST3, MRPL33, HVCN1, PLOD2, COL5A1, AIF1, APP, ARMH1, TGFBI, CD22, PTPRS, SAMHD1, SELENOK, PRTN3, PDZD8, XK, CXCL8, SNCA, KIT, SPOCK2, ABCC4, HBM, BAALC, SMAD1, STK17A, FCRL2, DUSP2, FGD5, CMC1, LCK, PRKG2, AKAP12, H1-2, TBC1D4, RNASE6, TXNDC5, CD8B, CLEC4C, DBI, CSF3R, TCL1A, MARCKS, CCDC88A, DNAJB9, SCRN1, FADS2, IL2RB, PF4, SMC4, SLC40A1, IRF4, MECOM, EREG, SMIM1, MSI2, PALLD, SULF2, FAM171B, HLA-DMA, CD24, MCEMP1, VCAN, S100B, PAX5, GYPB, IGLL1, S100A9, FABP5, NREP, OPTN, GYPC, ALAS2, IRF8, FCER1A, PIK3IP1, ZNF331, H2AZ1, CD38, NIBAN3, HBG1, BST1, ADA2, CTSH, JCHAIN, IL1B, H2BC21, LITAF, RUBCNL, CD2, H1-5, CLEC12A, SSBP2, LILRB2, OGFRL1, DPPA4, MBOAT2, CDCA7L, QRSL1, H2AX, CLC, CUX2, NPTX2, SDC1, CLEC10A, GNG2, RALGPS2, EAF2, RGCC, S100A8, CDCA7, CSTA, PKIB, LTB, CD79A, TP53INP2, AIF1L, LMNA, PIK3R1, TCF7, CAV1, MPEG1, CFI, CBX5, NUCKS1, ADA, FBXW7, PLPP5, TNFRSF17, MCL1, CRACD, VPREB3, ATP8B4, FCGR3A, SCPEP1, MMRN1, RNF125, GZMK, FUT4, CLEC5A, AHR, CPNE5, CD14, TYROBP, MAPKAPK2, LRBA, C1QTNF4, CYP1B1, TSC22D1, CAT, S100A10, TNFRSF13B, PRC1, HGF, CD48, CD160, DNTT, JAML, ALDH1A1, FTH1, ALAD, DGKA, MS4A7, RNASE3, TFRC, CTSS, EMB, MRC1, TENT5C, MPL, CYBB, DPYSL2, NAMPT, CNRIP1, H4C3, SOX4, RCAN3, ADAM28, HBB, CTSG, BCL2, PAK1, TNFRSF21, CAVIN2, CADM1, SLFN5, EML4, RGS1, TASL, IKZF3, TBC1D9, OXNAD1, MAFB, EIF4A3, EMP1, DNAJC1, MS4A4A, AREG, TSPAN13, SYNE2, CCL5, BCL11A, SLC11A1, ARAP2, RHEX, FCRLA, ADGRG1, CD68, TCF4, PPM1K, GP1BB, S1PR5, FGL2, HLA-DQB1, CD200, ROBO1, DNASE1L3, SH2D1A, PIK3CB, CMTM8, DNAH14, STAM, SERPINB10, CENPU, ITGAL, PARP8, TUBB, AZU1, KLRF1, PIWIL4, PLEK, GATM, MAP1A, GNLY, PSAP, AHSP, ETS1, STMN1, EFHD2, SESN3, MAP3K8, EVL, TOP2B, PREX2, MS4A10, EGFL7, TPX2, DAPK1, PYHIN1, IFITM1, PRAME, ITGAX, SYNE1, ARL4C, SCN9A, KLHL23, ELL2, GZMH, TUBA1B, ZNF521, TTN, SRP14, TFDP2, ARPP21, SERPINE2, MYBL1, LILRB3, ITM2A, CCDC175, PRKAR2B, MYH10, RGS2, CLEC11A, CPVL, SOX12, TSPOAP1, CD3G, SPON2, CRHBP, MZB1, HSPA5, NUCB2, MME, BLK, CALN1, ATAD2, BANK1, DDAH2, CPA3, IRF7, CYLD, HLA-DQA2, RAB44, HMGB1, ATM, KIFAP3, HLA-DRA, CA1, C12orf75, CLEC7A, MAP7, SSR3, PTPN4, CEP70, MEIS1, VMP1, CST7, CX3CR1, PAWR, FCRL5, MS4A1, SPRY1, SCCPDH, GIMAP7, CCDC171, AKR1C3, MNDA, TPM1, HSP90B1, TM7SF3, GPX1, LYZ, FKBP11, MED12L, HLA-DPA1, HLA-DRB1, LIMS1, KCTD12, XCL2, CD37, GYPA, KDM5B, LGALS2, HBA2, ENAH, ITGB3, CTSD, PAG1, EBF1, RGS18, SEC61B, SELL, AVP, HLTF, SPIB, ZFR, HBD, VNN1, CD8A, CD79B, LEF1, MAL, CD1C, NUSAP1, KLF1, TARP, CD59, HMGB2, HAUS3, TRIB2, H1-0, SCHIP1, BLVRB, LY86, PRF1, STAP1, NAA38, TC2N, TCEAL9, LILRB1, DERL3, DSG2, TM4SF1, SPINK2, GPR183, PLEKHA5, ANXA5, SMC2, DDX3Y, TLE5, THSD7A, CEBPD, HMMR, OFD1, DMXL2, SPTA1, FADS1, KLF9, CLEC4A, IFI30, TFPI, FCN1, LGALS1, ERLEC1, SYNGR1, ANXA1, AP1S2, ADGRG6, LBH, PLD3, POU2AF1, HMGN2, SHTN1, SMYD3, GNA15, TRH, CCDC50, CD52, APLP2, FLT3, RUNX3, RAG2, FTL, FYB1, LGMN, DUT, ELANE, PROM1, UGCG, KLRG1, ANGPT1, MPG, NOSIP, DDX24, PLD4, CFD, CEP55, SMIM24, CCND1, CD28, COMMD3, LGALS3, PRDX2, SLC4A1, STX7, CD36, CFP, KCNH2, TPD52, LATS2, LTBP1, SBDS, LYAR, TOP2A, CPXM1, FPR1, TLCD4, CD163, TFEC, RNF19A, TAL1, HLA-DOA, BIRC3, SEC11C, MLC1, HPGDS, AK2, EZR, ERG, GZMB, CD247, DDIT4, UBE2J1, RASSF4, CD82, PAN3, ALDH2, NCF2, PDLIM1, RESF1, STON2, CD3E, PLBD1, MPIG6B, LIN7A, MYC, SLC15A4, ERLIN1, SPTB, NR4A2, FCER1G, SWAP70, MYO5C, OSTC, LMNB1, TRABD2A, IGLL5, RAP1B, LILRA4, CD93, F13A1, RETN, SCT, ITM2C, FECH, CAVIN1, RAB31, ANXA2, CHEK1, GLCCI1, ZBTB38, SUCNR1, THBS1, HERPUD1, TSPYL2, SLC25A37, NKG7, SAT1, JUN, MS4A3, BCAT1, COL19A1, IL13RA1, HLA-DQB2, PTPRCAP, CRIP1, POMP, CDCA2, C5AR1, ST18, CA2, OTULINL, XIRP2, ATP5MG, VPREB1, MEF2C, COTL1, EGR1, LRRK2, HBA1, AKAP19, SELENOS, ABLIM1, CDK6, GATA1, TNFAIP3, HLA-DPB1, TRAT1, GCSAML, CD69, MINPP1, MS4A2, HLA-DMB, LST1, P2RX5, CLU, ZNF711, GUCY1A1, IL32, DSTN, LIME1, MEST, HOXA9, PRSS57, EBPL, FKBP2, CAMK4, RORA, PMAIP1, TLR10, CADPS2, SSR4, NASP, HHEX, S100A12, MYCT1, HLA-DRB5, RAB32, AMOTL1, BEX3, SLC9A7, HEMGN, HOPX, TNFSF13B, NEGR1, HBG2, BUB1, SERPINB8, RUNX2, HMBS, TRIM10, CCPG1, H2AC6, FGFBP2, HTR1F, GAPT, LYST, PCLAF, KBTBD11, HLF, SERPINA1, RNASE2, TBX21, CD19, ANK1, DUSP1, KLRB1, LAPTM4B, MS4A6A, MN1, LMO4, CYTL1, MAN1A1, SMIM14, TIMP1, IL7R, GRN, CLSPN, TLR4, PRDM1, C1orf21, FAM111B, GIMAP5, RNF213, SEL1L, SKA3

Column: DataSheet1.xlsx-Table_S4-Table_S4_The_reference_matrix_GES100
Caption: Click here for additional data file
Genes (1278): SYNE1, TM4SF1, BAALC, CADPS2, SPDL1, ANLN, NPC2, P2RY14, CENPW, LGALS2, SUB1, SPTA1, VPREB1, CLEC12A, ANXA2, DDX3Y, FCN1, PTPRE, UQCRQ, VSIR, LAIR2, HBM, ZMYND8, LYZ, SPOCK2, CHEK1, DLX5, FYN, AIF1L, SOD2, HPGD, ITGB2, NRIP1, SPCS2, RGCC, ALDH2, MACROD2, GSN, PPP2R5C, PKIG, KLRC3, EAF2, SEC11C, H4C3, KLRF1, HLA-DRA, STAP1, HRK, HMMR, TCF3, CALN1, CD40LG, ARMH1, MRPL33, OSBPL10, IMPDH2, MCM2, CEP70, SEL1L, RASA3, FHL2, SLC39A3, PF4, ARL6IP6, THBS1, MEST, ITM2A, IFIT2, BHLHE41, BLNK, PIK3CG, DLGAP5, TFRC, FYB1, GIMAP5, LACTB, TLR4, GRK3, ABLIM1, MAPKAPK2, CR1, CD300E, CD200, CD1D, ZBTB38, TTN, GBP4, CCDC66, CXXC5, ROBO1, TYMS, CEP55, CD33, EGR1, STAT1, PYHIN1, PRDX4, VPREB3, CD160, RNASEH2C, IL13RA1, SYTL3, H2AZ2, RIPOR3, TAMALIN, NAIP, MDK, MYB, HLA-DQA1, GYPC, SERPINE2, TESPA1, NUF2, DUT, SCAI, PKIB, LRRN3, KLRC4, P2RX5, ANKRD28, TNFSF13B, CLEC7A, PIK3CB, CD14, RNF125, FADS1, CD55, MS4A6A, LILRB1, TRH, NPR3, POU2AF1, RUNX1T1, TP53INP2, RTN1, FCMR, HLA-DPA1, SDK2, PRRT4, DOCK1, CD70, FAM178B, SKAP1, DDAH2, ITGAL, CXCL16, PLCB4, SERPINB10, H2AC6, CD8B, ENC1, COL1A1, CTSG, MAP3K8, TARP, LPL, ZFR, ERLEC1, SLC2A6, MINPP1, SMIM1, LSAMP, C1QA, VANGL1, ADGRG6, ATG2A, ATP5MG, CYRIA, KLRD1, CDK1, PDE4B, ZBTB44, HIPK2, SHCBP1, ZNF860, CTSW, ITGB7, APMAP, NLRP3, TAL1, EIF4A3, CPED1, WDR49, CAV1, QRSL1, RBM38, HLF, PLPP5, KLHL14, FRMD3, CCND1, TKT, VCAN, CNRIP1, SHTN1, PKD2, KLF4, KCTD12, KNL1, CYLD, BRCA2, CTNNBL1, BCL2A1, ATM, HYAL2, HLA-DQA2, BIRC3, SMIM14, FCAR, ACY3, AMOTL1, ST3GAL6, SPINK2, FBXO5, PTAFR, CD86, TC2N, STRADB, SRP14, ELANE, BLVRB, CEMIP2, DSG2, PLIN2, RASGRP1, TJP1, BIRC5, ARMC8, FCGR2A, TSPOAP1, LYAR, SPON2, RNF144B, SYNE2, KBTBD11, SPTBN1, SELENBP1, CYB561A3, IFNAR1, S100A9, MS4A4A, COMMD3, PTPN22, EBPL, NOSIP, MS4A7, RFESD, ZNF331, CD163, FGD5, RHAG, SMAD1, FBXL5, AREG, HBB, FUT4, COL24A1, LSP1, FAM171B, AHR, MTSS1, ARHGEF12, DDIT4, MAFB, SESN3, HOXA9, SKA3, GCSAML, SAMD3, MTURN, FLT3LG, MYL4, ITGB3, STAT4, RAB44, CD1C, SAMHD1, SNCA, GP9, DNAJB9, CCSER2, HBA2, SYNGR1, GCSH, LRP1, LY96, NAV1, SLC8A1, RGS2, CCR6, SDC1, MAL, LCK, JOSD1, MYO5C, STON2, FGFBP2, ABCC4, NUSAP1, GPR160, FAIM, CEP57, SERPINB2, SCHIP1, ENAH, LTA4H, SCML2, SLC35F2, ERCC1, ENPP2, F5, HAUS3, FAM111A, MGLL, RBP7, S100A12, HIP1, EARS2, EMP1, TBC1D9, SLC48A1, EEIG1, MYC, PLAAT4, AVP, PSTPIP2, DUSP6, GATA3, FCRL6, GASK1B, GP1BB, PCDH9, LRRC70, AMMECR1, CTSZ, CREB5, EPB42, LILRB2, IL17RA, GYPB, HACD1, TPD52, ZNF726, HMGN2, FAM111B, SCN9A, RUNX2, DPP4, TFDP1, CSF3R, TMEM59, BGLAP, PRC1, XIRP2, HVCN1, RNASE3, SLC4A1, PRR11, TENT5C, CEBPE, TRAK2, NCF2, TCEAL9, CD59, MKI67, TPSAB1, FGD4, LGMN, TEC, MRPL57, ITK, HNMT, ELL2, PPM1K, ARPP21, HRH2, TNFRSF13B, IL32, RNASE6, CENPH, CRELD2, SIT1, CENPE, CD69, KIF15, CCNA2, LAT, PRDM1, CCL23, ARPC5L, TSPAN13, NEGR1, CA2, DNAJC6, TNFRSF17, IL33R, HLA-DMB, MYOF, CD3D, PTTG1, ARHGAP22, HLA-DQB1, DEFB1, BCAT1, RUBCNL, COL19A1, MS4A10, RXFP2, NUCKS1, TMEM14B, ST6GAL2, ADA, DBI, MCL1, TLE1, ANK1, CLU, TRIB1, PTPRCAP, PLD3, F13A1, HCK, SCAMP5, SELL, DNAJB1, B4GALT6, ATP5IF1, EPOR, OPTN, MPIG6B, CDK14, ATP1B1, IFI30, CPNE5, C1orf21, BCL11B, HSP90B1, TFDP2, GRN, GLCCI1, SSR3, IL2RB, TMEM170B, S100A6, F2R, GCLM, SPARC, IKZF2, TP53INP1, CDKN1C, LMNA, OSBPL1A, LRRK2, SBDS, CPXM1, DYNLT5, LRP6, KEL, SERPINA1, FTL, HS3ST1, MZB1, CD3G, HLA-DMA, MBP, H1-2, HMBS, FCRL1, RNF213, EBF1, MTMR11, USP28, SPCS1, IKZF3, OFD1, NFIA, NR4A2, RGS18, APOC2, PPM1J, CD37, TPSB2, GZMB, ATG4C, TPX2, IL18, FCGRT, BMP2K, CYFIP2, PLBD1, GATA2, RHEX, TGFBR3, RAP1B, FKBP11, CKAP4, RAB32, P2RY2, TLE5, SULF2, SLC15A4, SUCNR1, TNS1, TNFAIP3, NAA38, COTL1, EGFL7, MBOAT7, ZNF587B, ORAI2, MAN1A1, CD82, CCL5, DNAH14, IRAK3, N4BP2, KIT, HMGB1, NME4, CD5, A2M, PELI1, PLEKHG1, NPTX2, CMC1, MNDA, H2AX, CLEC5A, PACSIN1, CD6, CCPG1, SRGN, CPOX, TLR10, SCN3A, LILRB4, PIM2, CD34, HMGN5, RCAN3, PRF1, UBAC1, RRM2, TMEM154, POMP, PLPPR3, RAD51AP1, CEP78, SERPINF1, IL2RA, IL6ST, LTBP1, SOX6, ME1, SEPTIN1, RGS1, SLC9A7, INPP4B, S100A8, CP, HBA1, KIF4A, MS4A1, NEXN, ARHGAP24, RAMP1, ASRGL1, CIP2A, SPRY1, DUSP2, AIM2, GATA1, SCUBE1, PRTN3, PTPRS, ZFP36, CDT1, PAWR, GATM, TSC22D1, CADM1, GBP5, PHACTR1, ATG3, PLAUR, MCEMP1, IL7R, MLC1, TSPYL2, MYCN, CD300A, CAT, CST3, PAN3, H2AZ1, PRAME, PAG1, NR4A1, ISG20, SV2A, LYST, CAVIN2, GZMK, PDLIM1, TMEM14C, VNN1, BCL7A, GZMH, IGLL5, GYPA, CSF1R, JUP, CLEC17A, HTR1F, ST3GAL4, AIF1, PLOD2, USP1, SPAG6, ASAH1, AFAP1L2, CRACD, ARL4C, PIK3R1, PCOLCE2, CLSPN, B2M, LYL1, FCRL2, PRSS21, LGALS1, POGLUT3, HLA-DPB1, OGFRL1, SLC25A1, APOBEC3G, FBN2, MTDH, SCIMP, CTSD, FADS2, GAPT, ANGPT1, FANCI, RETN, SELENOS, MSI2, RAB7B, SLC2A5, PIEZO2, LDLRAP1, GPX1, DDIT3, RHCE, HJURP, GPR183, CES1, ANXA5, RNASE2, RAB27B, PCNA, AFF3, AGPAT2, SPNS3, KCNE5, MLLT6, ESAM, GCA, C1QTNF4, RRBP1, H2BC21, COBLL1, MXD1, EPHB1, JAML, PALM2AKAP2, CD93, KIAA0040, LIN7A, LMNB1, P4HB, AKAP19, TPM2, LOX, ARHGAP6, HMHB1, MED12L, PDE3B, PLEKHA1, CIB2, BCL2, PLXDC2, CRHBP, CCDC171, UROD, MYH10, MYCT1, TBX21, LAPTM4B, ZFAND5, PAX5, GPCPD1, SORD, TIMELESS, MEGF9, SMIM24, EPS8, RUFY1, CCDC88A, DNMT3B, S1PR1, FBXW7, TM7SF3, S100A10, HMGB3, SLFN5, XK, SCT, APOL6, HBE1, ADGRG1, NIBAN3, SLC11A1, ITPRIPL2, APP, MPG, IRS2, TRIM10, CLEC4A, FCGR2B, SAT1, MECOM, AP1S2, SPATS2L, EMB, DHFR, CEBPD, MTARC1, BASP1, ERLIN1, CYTL1, GNAI1, BANK1, MME, NUCB2, CXCL8, BAHCC1, S1PR5, HLA-DRB1, STIM2, OXNAD1, CD74, OSTC, PRSS23, EREG, PPBP, BACH2, FGR, IQGAP3, HBG2, P4HA2, CA1, ANXA1, PARP8, MYO1E, DMXL2, CPM, ALOX5, LIMS1, PHF6, CLEC2L, H2AC14, PTGIR, ITGA2B, CD28, GIMAP1, ACSM3, THEMIS, POU4F1, NAMPT, IRF8, IL1B, EMILIN2, MPO, CLC, ATP2C1, NKG7, CMSS1, CD27, SH2D1A, INKA1, EZR, KLHL23, PMAIP1, CCR7, GZMA, ADD2, TASL, FCRL3, GUCY1A1, AHSP, COBL, CD180, LILRA1, SIPA1L2, LMO4, TFPI, PCLAF, MARCKS, RASSF4, ST6GAL1, HEMGN, PALLD, FSCN1, AP5B1, KRT18, TFR2, KCNA3, EFHD2, HPGDS, CFD, TIMP1, FIGN, S100B, DPYSL2, SSBP2, IRF4, SPCS3, SLC44A1, CD22, MIMS2, BEX3, IGF2R, LRBA, LILRA5, CYBB, KLRK1, CDKN2C, C5AR1, ESCO2, POU2F2, VEGFB, RBPMS, SPATA13, ALAD, HGF, SMIM3, CLEC11A, RAB29, NFKBIA, TCL1A, TMEM258, DTHD1, MN1, PPFIBP1, SOCS2, CALCRL, RUNX3, DNASE1L3, BUB1, MGAT4A, HHEX, CDCA2, AZU1, CPA3, BUB1B, FCER1A, DAB2, WDFY4, BCL11A, SOX12, SH2B3, PRKCH, TBC1D10C, P2RY1, FOS, NET1, RORA, SLC40A1, CTSS, IFNG, ABCB10, CST7, MEF2C, CDV3, BST1, KLRC1, TNFRSF1B, CSF2RA, UGCG, TNFRSF21, FARSA, LEPROTL1, TPM1, ALAS2, NKX2-1, CD3E, UBE2J1, IL18RAP, CLIC3, TTC39C, CD79B, SMYD3, SH2D1B, CD8A, MZT1, DENND5B, C9orf72, ITM2C, MPL, CDCA7L, UMODL1, PARM1, NREP, ATAD2, RFX8, CYP7B1, FECH, ALDH1A1, HLTF, SMC2, SLC18A2, SEC62, IGF1, FKBP2, CD19, SLPI, TUBB, BIVM, BTN3A1, CD247, TENT5A, TSPAN7, RHD, AEBP1, DTD1, AK2, NR1D2, THSD7A, ZNF711, SEL1L3, XCL1, KIF11, CDH1, CTSH, PDIA4, SCRN1, FKBP4, CENPN, TEX30, LMAN1, DAPK1, SHOX2, TXNDC11, KDM4B, JCHAIN, HDAC9, GABARAPL1, OSBP2, NDC80, OTULINL, STMN1, DNAJC1, DHRS9, EOMES, CLEC4C, RBL2, MSRB3, IGLL1, SPIB, IGFBP2, ATP8B2, GLRX5, TNFRSF25, CHD7, MMRN1, MCUB, LIME1, HMGB2, CKS2, CCDC141, PDZD8, GIMAP7, LITAF, DUSP5, STRBP, CDCA7, ETS1, ITGAX, CIITA, RAG2, PLD4, SSR4, AKR1C3, TTC24, SFXN4, JUN, OAF, FCER1G, GNG2, FGL2, PIK3IP1, APLP2, CDKN3, SPAG4, NELL2, P2RY13, C12orf75, CTSB, TFEC, MYL6B, CBLB, SOX4, DBF4, LATS2, IGSF10, LST1, MBOAT2, CREB3L2, GIMAP4, SPTB, NCAPG, CD79A, CCDC50, NFE2, TBC1D4, IRF7, HERPUD1, MS4A2, MS4A3, RESF1, TYMP, IFITM1, HSPA5, GM2A, TGFBI, MATK, PDK4, DPPA4, DNTT, RAB31, PAICS, KLRB1, RNF19A, PARP15, MCTP1, LILRA4, RAG1, SCCPDH, MPEG1, TUBA4A, TNFAIP2, CBFA2T3, IGSF6, CENPU, QPRT, LYN, NASP, CPD, CD68, MAP7, KLRC2, FPR1, TOP2B, DGKA, CUX2, CAMK4, MAP1A, GINS2, OAT, ALDH1L2, XBP1, BLK, PRKAR2B, KLF9, KLF1, CD52, SYTL2, TCF4, SEC61B, LGALS3, SCML4, SELENOP, DMTN, CYP1B1, MMP7, SMC4, MRC1, NCAPD3, ST18, TNFRSF4, CRIP1, ATP8A1, AOAH, EML4, FCGR3A, TRAM1, ASPM, KCNH2, PPP1R16B, STK17A, CDCP1, KDM5B, SELENOM, LILRB3, TIPIN, BCL6, MARCHF1, CD109, GNG11, CALR, SPATS2, HBG1, CFI, MYBL1, CENPF, GTSF1, ZNRF1, ADAM28, VMP1, SGO2, DLC1, CCNB2, CCDC175, DAGLB, CD38, TRIB2, GNLY, E2F5, MGST1, ADA2, MED10, SEPTIN9, JAK3, CD2, TYROBP, HLA-DQB2, KLRG1, H1-0, PRSS57, TRAT1, SLC17A9, RIMKLB, JAK2, PAK1, CBX5, MAF, SCPEP1, HBD, CERS6, LY86, STAR, CX3CR1, CD24, RALGPS2, PREX2, FHL1, C1orf162, ERG, FCRL5, PSAP, TXNDC5, CSTA, NPW, STAM, PRDX2, S100A11, FLT3, SP140, DEPTOR, CDC42BPA, SELENOK, GNG7, CAPG, TLCD4, TRABD2A, TOP2A, CHML, HOPX, CDK6, SERPINB8, FTH1, ARAP2, NCAPG2, TNNI2, MYL9, CD302, APOC1, PDE4D, NCOA3, PRLR, LBH, PAFAH1B2, PRKG2, DNAJA4, PBX1, TUBA1B, GDA, UHRF1, ZNF521, KIF20B, HLA-DRB5, ZAP70, PLEKHA5, PEA15, ZNF789, CAVIN1, CMTM8, PTPN4, RUVBL1, IL3RA, METAP2, SPX, CD48, CFP, CACNA2D3, FCRLA, HELLS, DDX24, GYPE, PDIA6, TIGIT, HLA-DOA, PPP1R14A, H1-5, ATP8B4, TTK, LTB, SLAMF7, TENT4B, FABP5, CLEC10A, BMI1, EVL, KIFAP3, CD1E, PIWIL4, PROK2, GNA15, AKAP12, DDX11, GUCY1B1, DUSP1, QSOX1, HDLBP, IFNGR1, NEURL1B, MEIS1, CD36, IL5RA, TCF7, SWAP70, SAMSN1, ARL4A, XCL2, FGD2, CDK17, GFI1, CPVL, DSTN, LEF1, TNFSF13, PROM1, DERL3, CD72, SLC25A37, RAB30, PLEK, COL5A1, CHRDL1, FGFR1, STX7, SNX10, STXBP5, AQP3, CASP3, DNAJC9, RASD1
